Paper: PMC3251819
Gene lists read by software from the paper's tables and supplementary files (Rummagene). Names were converted to human gene symbols, whatever the organism studied; row order is not kept.

Column: TSWJ11-529532.nxml--Compounds; TSWJ11-529532.nxml--Unnamed_0
Caption: (a) Polar compounds onlyAAPATMAADATANBTDCEACEAIAMBMEKPTPHTHF
Genes (8): ATM, BTN1A1, CYLD, DCX, F2, MAP2K7, MB, TEAD1
